Paper: PMC12104917
Gene lists read by software from the paper's tables and supplementary files (Rummagene). Names were converted to human gene symbols, whatever the organism studied; row order is not kept.

Column: jitc-13-5-s001.pdf-2-Target; jitc-13-5-s003.pdf-2-Target
Genes (11): CD19, CD4, CD44, CD69, CD8A, FOXP3, GZMB, IL7R, KLRG1, PTPRC, SELL
